Paper: PMC8607368
Source: Rummagene, which extracts columns of genes from supplementary tables. Genes are given as human symbols even where the study used another organism, and not in the table's order.

Column: ijgm-14-8399.nxml--Marker
Caption: bone marrow at diagnosis. The results of the main immunophenotypic studies are summarized in **Table 3**  The Main Immunophenotypic Features of 5 Chinese Cases with Hepatosplenic T Cell LymphomaCD2CD3CD5CD7CD4CD8CD79aCD56CD68CD20CD30GrBPax5ALKTIA1MPOTdTEBERSKi67TCR expression
Genes (11): CD4, TNFRSF8, CD7, CD68, MPO, CD8A, NCAM1, ALK, CD5, TIA1, CD2
